Paper: PMC12219825
Source: Rummagene, which extracts columns of genes from supplementary tables. Genes are given as human symbols even where the study used another organism, and not in the table's order.

Column: 41598_2025_3653_MOESM1_ESM.docx-1-Gene
Genes (24): BAX, BCL2, CASP3, CASP9, CHRM1, CHRM2, CHRM3, CHRM4, CXCL8, ESR1, GSTM1, GSTM2, HSP90AA1, JUN, LYZ, MMP2, MMP9, NFKBIA, NOS3, NR3C2, PIK3CG, PTGS1, RELA, SLC6A4

Column: 41598_2025_3653_MOESM1_ESM.docx-1-Gene_1
Genes (25): AKT1, ALOX5, BCL2L1, CASP8, CYP1A1, CYP1B1, CYP3A4, EGFR, FOS, HMOX1, ICAM1, INSR, MAPK8, MMP3, NOS2, NR1I3, PON1, PPARG, SELE, SLPI, STAT1, TGFB1, TNF, VCAM1, XDH

Column: 41598_2025_3653_MOESM1_ESM.docx-1-Gene_2
Genes (25): ABCG2, CCL2, CDKN2A, EGF, F3, HERC5, HIF1A, HSPA5, HSPB1, IFNG, IL10, IL1A, IL1B, IL2, IL6, MAPK1, MPO, MYC, NCF1, PLAT, PTEN, THBD, TOP1, TOP2A, TP53

Column: 41598_2025_3653_MOESM1_ESM.docx-1-Gene_3
Genes (24): ADRA2C, CA2, CD40LG, CD44, CHRM5, CHUK, CLDN4, CRP, CTSD, CXCL10, CXCL11, CYP2B6, E2F1, IL4, IRF1, KDR, MTOR, NR3C1, PARP1, PIM1, PPARA, SAA4, SIRT1, SPP1

Column: 41598_2025_3653_MOESM1_ESM.docx-3-Hub_Targets
Genes (7): AKT1, BCL2, IL1B, IL6, JUN, TNF, TP53
